Paper: PMC12145390
Source: Rummagene, which extracts columns of genes from supplementary tables. Genes are given as human symbols even where the study used another organism, and not in the table's order.

Column: 12672_2025_2746_MOESM2_ESM.docx-0-id
Genes (5): PRKCQ, PDGFRL, THRB, APLNR, STAT2

Column: 12672_2025_2746_MOESM2_ESM.docx-1-AZGP1
Genes (558): TMSB4Y, SLC4A1, SLC11A1, HMGCS2, LDHC, CCR4, HCST, INSR, TAP2, GNAI1, MAP3K14, CXCL9, IL2RA, MAPT, NCOR2, APOBEC3G, ACKR3, IL12RB2, GCGR, NDUFS1, SLC16A3, IL16, ESRRB, CR2, BID, HAMP, VCAM1, HLA-A, CD209, NMB, CSF1R, SCG2, CD19, HLA-B, GRAP2, CCR1, CMTM3, CXCL11, FASLG, TNFRSF25, CSF2RB, IL2RG, CXCL2, ACAT1, RNASE3, IL17RE, BTC, GLRX5, NTS, CD22, CRLF3, FCER1G, FGF1, TGFBR3, MASP1, S100A5, NR2E1, APOBEC3F, PTGS2, PLXNB3, CD247, TAC1, ZAP70, CA2, CD3E, CX3CL1, ZC3HAV1L, SLIT2, EDNRB, ANGPTL3, HLA-DQA1, LTB, UCN, CD74, TNFSF8, NR4A3, CYBB, CCL17, TNFSF11, SLC2A1, DEFA3, HCK, LTBR, AGT, ALDH6A1, CETP, ANOS1, NOS2, CTSS, GDF3, FPR1, EGF, CD3G, PLAAT4, KITLG, HFE, HLA-DPB1, HLA-DOA, IFNAR2, PROCR, CXCL5, PLXNC1, SLC25A4, PGF, TNFAIP3, KL, SLC5A8, ICOS, IL6R, MSR1, MYDGF, IL21R, HLA-DPA1, APLN, CARD11, KIR2DS4, ILK, PAK6, C3AR1, INPP5D, FLI1, LMBR1L, SEMA5B, S100A12, LGR6, S100A1, TEK, PDK1, IRF1, RNASE2, MMP9, LARS2, OBSCN, CSF1, BLNK, TNFRSF4, OLR1, CNTFR, PDHA1, AGRP, EDNRA, SHC2, TNFRSF13C, ICAM1, PIK3R5, XCL1, IDO1, NR5A2, INHBE, FCGR2B, PLXNA4, NOX4, BPHL, APOBEC3H, LIPA, CD86, IGL, PYGL, AEN, CCL23, IL15, CXCR2, HSPA2, LTA, RAC2, LOC102724971, NCR1, GREM1, S1PR1, HLA-DRB1, VIM, CD3D, BST2, FAM3B, SEMA3F, KDR, FLT1, GNLY, SORT1, CXCL12, HLA-DMA, CD79B, CXCR4, TSLP, NR4A2, CSF3R, FGF7, IL4R, PTPRC, NR3C2, IL11, CD40, CCL20, S100A8, PTPN6, BTK, TAP1, DAG1, SEMA6D, SEMA6A, CD72, ANGPTL2, RPS14, AGER, CTSE, PLXNB1, JAG2, CD48, CCL4, TNFRSF1B, IFNG, LECT2, CXCR3, NCR3, WFDC2, LDHB, CCR10, PF4V1, HLA-DOB, HLA-E, VEGFA, PRKCQ, SLC16A7, RHD, DES, LDHA, FCGR3A, SLPI, IL10, CD40LG, PTHLH, CXCL10, FGF11, TLR3, IL18RAP, HLA-G, MLIP, HLA-F, IL10RB, GDF7, CTF1, OGN, IRF9, FGR, GZMB, CLDN4, ULBP2, SLC5A12, ANGPT4, INHBB, BMP7, IL7R, ISG15, CBLC, PDGFD, BMP1, SHC3, TNFSF15, TAPBP, NRP2, SDC3, GDF6, APOD, CAT, SUCLG1, CD14, FABP7, PDGFRL, STING1, IL20RB, NR1I3, CD1A, MDK, S100A2, PIK3CG, TNFSF13B, TMPRSS6, RARA, NDUFV2, CD70, NRP1, MICB, FLT4, IL34, TNFRSF14, SEMA3G, NR0B2, ESRRG, ACADM, CXCR1, CHIT1, FABP6, TCIRG1, ESM1, CCL11, NR1H3, CD4, SLC16A8, ANGPTL4, CHGB, DEFB1, HLA-DQB1, TKFC, IL15RA, XCL2, MYC, BMP2, B2M, CA4, BPI, CD28, PML, PAEP, GMFG, STAT4, APOBEC3A, MC1R, PRTN3, OAS1, SEMA3A, S100A14, MASP2, NOS1, BMP8A, CCL18, TNC, KLRK1, ACKR2, KCNN4, MPC1, GATA2, PDGFRA, RASGRP3, KIR3DL2, LTB4R, KLRC1, ATP5F1A, KLKB1, KIR2DL4, TACR1, MSTN, PROC, TNFSF14, PTGER1, TNFRSF9, LCP2, TGFA, IL2RB, NOD2, SLC13A3, DLL4, TLR7, CCR8, IL10RA, SEMA6B, TAFA5, LGR5, EMB, IL33R, CDH1, HLA-DRB5, CCL14, TMSB10, COL4A1, ARG2, TNFRSF1A, ITK, EDN1, BMP6, ADM2, FAS, POMGNT2, CALCRL, EGFR, OSM, EBI3, EPO, TGFB1, ECHS1, IL12RB1, GNRH1, C3, CD244, APLNR, CD79A, GFAP, VEGFC, CCR7, TNFRSF11B, CSK, FGFR2, PRF1, PLXND1, PTAFR, LDHD, CCL3L3, LOC102723407, PF4, ADM, CCL22, GDF15, LCN2, CTLA4, LYZ, PLAU, IFNGR2, KNG1, HMOX1, REG1A, XCR1, CXCL13, LTB4R2, CCL3, CAMP, SEMA3B, PDIA2, TFR2, VIP, ISG20, STAT2, CCL16, AQP9, LILRB3, PER2, FGF9, NRG3, SYTL1, CIITA, SH3BP2, AVPR2, CXCR6, VAV1, HRG, SSTR5, OSMR, TRIM22, S100A9, IL22RA1, SLC2A3, ORM2, CMTM4, ALDH4A1, IFI30, WFIKKN1, PRLR, CD1D, OGFR, MET, NGF, BDNF, PRKCA, IRF7, IL1RAP, POLG2, HIBCH, GLP1R, ITGB2, HLA-DRA, ADRB1, OASL, SPINK5, TGFB3, ORM1, TNFRSF18, TNFRSF17, SCGB3A1, CX3CR1, STC2, F2R, ITGAL, FPR2, PDGFRB, IL32, PC, NFKBIE, AVPR1B, KLRD1, VDR, CD8B, AMH, CRP, ANGPTL1, C8G, SCTR, TNFSF9, CRIPTO, FABP5, PTGFR, CD8A, CCR5, TYMP, PFKFB2, TLR8, SCO2, PLXNA3, VAV3, BMPR1B, CMTM2, TLR2, CALCA, ALB, LCK, HSPA6, IL7, CCRL2, WNT5A, THRB, XK, RETN, CCL4L2, HLA-DMB, HIF1A, PGLYRP1, PTH1R, HLA-C, SHC1, PLA2G6, CCN2, RELB, PDCD1, TYROBP, FCGR3B, SH2D1B, S100Z, FYN, PTGDR, UTS2, INSL3, LCN1, GBP2, NDRG1, APOBEC3C, PLAUR, MARCO, SH2D1A, SLC16A1, HS6ST2, CYSLTR1, TNFRSF10B, BMP8B, PTGER3, RBP2, C5AR1, IL18R1, GOT2, PSMB8, NFATC2, CRHR2, MCHR1, HLA-DQA2, NGFR, ERAP2, BIRC5, FGF14, CHEK2, SEMA4A, CCL5, CCL28
